Source: Rummagene, which extracts columns of genes from supplementary tables. Genes are given as human symbols even where the study used another organism, and not in the table's order.

Genes (22): AEN ANGPTL7 APLN AZGP1 BLNK BMP5 BMP8A C3AR1 CARD11 CKLF CSF3R EBI3 FAM3B FCGR2B FPR1 HCST HSPA6 IL2RA INPP5D PPARA RAET1E TNFSF14
Column: fonc-10-01496.nxml--Gene_symbol
Caption: develop a prognostic model of the IRGs, ANGPTL3, IL2RA, PPARA, SHC1, TGFA, and TNFSF14 (**Table 4**)  Information on IRGs used to construct clinical prognostic modelsANGPTL3IL2RAPPARASHC1TGFATNFSF14

Genes (6): ANGPTL3 IL2RA PPARA SHC1 TGFA TNFSF14
Column: fonc-10-01496.nxml--IRGs
Caption: develop a prognostic model of the IRGs, ANGPTL3, IL2RA, PPARA, SHC1, TGFA, and TNFSF14 (**Table 4**)  Information on IRGs used to construct clinical prognostic modelsANGPTL3IL2RAPPARASHC1TGFATNFSF14

Paper: PMC7485294
